Paper: PMC11676479
Source: Rummagene, which extracts columns of genes from supplementary tables. Genes are given as human symbols even where the study used another organism, and not in the table's order.

Column: pathogens-13-01087.nxml-Table_1-Experimental_Groups
Genes (5): BAG6, C6orf47, CLIC1, GPANK1, PRB3
